Paper: PMC5776088 (part 2 of 2)
Gene lists read by software from the paper's tables and supplementary files (Rummagene). Names were converted to human gene symbols, whatever the organism studied; row order is not kept.

Column: Data_Sheet_1.XLSX-Sheet1-gene_symbol
Caption: Click here for additional data file
Genes (1510): A2M, AACS, AARS1, ABAT, ABCA2, ABCB10, ABCB6, ABCC1, ABCC10, ABCC2, ABCC6, ABCD1, ABCE1, ABCG8, ABHD13, ABHD15, ABHD17B, ABHD2, ABLIM3, ABRAXAS2, ACADS, ACIN1, ACOT4, ACOT8, ACR, ACSL3, ACSM5, ACTN4, ACTR3, ACVR1, ADAMTS1, ADAMTS17, ADAMTS2, ADAMTS4, ADCY9, ADGRA3, ADHFE1, ADM2, ADORA2B, ADRA1A, ADSS1, AEBP1, AFDN, AFF4, AFG3L2, AFP, AFTPH, AGPAT1, AGRN, AGXT2, AHCTF1, AIP, AKAP1, AKAP11, AKAP12, AKAP9, AKT1, ALDH18A1, ALDH1B1, ALDH1L1, ALKBH1, ALPL, ALS2, AMOTL1, ANAPC1, ANAPC2, ANGEL2, ANGPTL4, ANKFN1, ANKRD11, ANKRD12, ANKRD13A, ANKRD17, ANKRD46, ANKRD50, ANLN, ANP32E, AP2A1, AP2A2, AP3M1, APBA3, APBB1, APOB, APOBEC3C, AQP1, AQP9, ARAP1, AREL1, ARFGAP2, ARFGEF1, ARHGAP12, ARHGAP32, ARHGAP35, ARHGAP39, ARHGAP4, ARHGAP45, ARHGAP5, ARHGEF1, ARHGEF10, ARHGEF10L, ARHGEF12, ARHGEF2, ARHGEF40, ARID1A, ARID1B, ARID2, ARL14EP, ARMC9, ARSB, ASCC3, ASH2L, ASPH, ASXL1, ATG14, ATG16L2, ATG2A, ATG2B, ATG7, ATMIN, ATP10D, ATP13A2, ATP23, ATP2A3, ATP2B2, ATP2B4, ATP2C1, ATP5PO, ATP6V0A1, ATP6V0A2, ATP6V1E2, ATP6V1G2, ATP8B2, ATR, ATRN, ATRX, AURKA, AVL9, AVPI1, B2M, B4GALT3, BAG4, BAZ1A, BAZ1B, BAZ2A, BCKDK, BCLAF1, BCOR, BCORL1, BCS1L, BDH1, BFAR, BHMT, BIRC3, BLTP1, BLTP3A, BMP4, BOD1L1, BOLA1, BRAF, BRAP, BRD10, BRD4, BRPF1, BST2, BTAF1, BTD, BTG3, BTN2A1, BUB1B, C11orf68, C19orf44, C1orf53, C1orf74, C2CD2, C2CD2L, C2orf69, C3AR1, C3orf38, C5, C6, C7, C8orf76, C9orf152, C9orf78, CABIN1, CAD, CAMSAP2, CAPG, CAPN5, CARD11, CARD6, CASKIN2, CASP6, CASP8, CC2D1A, CCAR1, CCDC137, CCDC198, CCDC22, CCDC57, CCDC6, CCNE2, CCNI, CCNL1, CCSER2, CD1D, CD248, CD5, CD53, CD55, CD5L, CD82, CDC27, CDC42BPA, CDC42BPB, CDC50A, CDH1, CDH2, CDIP1, CEBPA, CEMIP2, CENPU, CEP104, CEP250, CEP68, CEP95, CFLAR, CFP, CHD1, CHD4, CHD7, CHD8, CHD9, CHDH, CHM, CHPF, CHRNA1, CHST1, CHST14, CHST15, CHST4, CHTF18, CIAO2A, CIMAP1C, CIZ1, CLASP1, CLCC1, CLDN23, CLDN5, CLEC11A, CLGN, CLIP1, CLMN, CLPX, CLSTN3, CNOT1, CNOT12, CNST, COBL, COBLL1, COG4, COL4A1, COL5A2, COL6A1, COLEC10, COLEC12, COLGALT1, COLGALT2, COMMD5, COPA, COPS2, CORIN, CORO1B, CPA3, CPE, CPEB4, CPED1, CPS1, CPSF2, CPT2, CPTP, CPXM1, CRAMP1, CREBRF, CRY2, CSPG5, CSPP1, CTDSP1, CTHRC1, CTNNA1, CUL2, CUL7, CUTC, CUX2, CXCR4, CXXC1, CYB5R2, CYFIP2, CYP20A1, CYP2C18, CYP4V2, CYTH2, DAAM2, DAB2, DAB2IP, DAPK1, DAPK2, DAXX, DBNL, DBP, DCAF15, DCAF6, DCLRE1A, DCPH1, DDO, DDR1, DDX23, DDX42, DDX59, DENND1C, DENND2B, DENND4B, DENND4C, DENND5A, DGKE, DGLUCY, DHTKD1, DHX16, DHX30, DHX57, DIAPH1, DICER1, DIDO1, DIP2B, DLD, DLG1, DLG5, DMAC1, DNAJA2, DNAJB5, DNAJC13, DNASE1L1, DNLZ, DNPEP, DOCK9, DOP1B, DPYS, DR1, DRG1, DSP, DUSP14, DUSP16, DUSP22, DUSP5, DVL1, DVL3, DYNC1H1, E2F1, E4F1, ECE1, ECHDC2, ECPAS, EDC3, EFNB1, EFR3A, EFTUD2, EGFR, EGLN1, EGR3, EHD1, EHD2, EHD4, EIF3A, EIF3C, EIF3D, EIF4EBP2, EIF4G1, EIF4G3, EIF5, ELF1, ELK3, ELMOD3, ELOA, EMILIN1, ENDOG, ENPEP, EOLA2, EP300, EPAS1, EPC2, EPHB1, EPS8L2, ERBB3, ERBIN, ERCC5, ERCC6, ERI1, ERMAP, ERO1B, ERRFI1, ESF1, ESPN, ESRRA, ETHE1, EXOC4, EXOC6, EXOSC2, EXT1, EZH2, F13A1, F8, FAHD2A, FAM13B, FAM168B, FAM171A1, FAM177A1, FAM20C, FAM3B, FARP1, FARSA, FASN, FASTKD1, FBLIM1, FBLN2, FBXL19, FBXL6, FBXL8, FBXO2, FBXO25, FBXO34, FBXO5, FCGBP, FCGR2A, FCN2, FDFT1, FERMT1, FEZ1, FGD2, FGFR4, FHOD1, FHOD3, FIBP, FIGN, FIGNL1, FLAD1, FLCN, FLII, FLNB, FLOT2, FNBP1, FOXN3, FOXO1, FOXP3, FRY, FRYL, FRZB, FST, FTCD, FUCA2, FUT4, FZD3, G0S2, GAA, GAK, GALM, GALNT11, GANAB, GAS2L1, GATAD1, GATD1, GBA2, GBP1, GCAT, GCGR, GCLC, GCN1, GDF15, GFUS, GGCX, GGNBP2, GGT5, GIMAP5, GJA5, GLCE, GLTP, GLUD2, GMEB1, GNL2, GOLGA2, GOLGA4, GOLGA6L9, GOLPH3L, GON4L, GOSR2, GPAM, GPATCH4, GPBP1L1, GPC1, GPR135, GPS1, GPT, GPT2, GPX7, GRHL1, GSN, GSPT2, GSR, GTF2IRD1, GTF2IRD2B, GTF3C4, GTF3C5, GUSB, GYS2, H6PD, HACL1, HADH, HAUS3, HAUS4, HDAC6, HDAC7, HDLBP, HEATR5A, HEATR5B, HEG1, HERC2, HERPUD2, HEXIM1, HHAT, HHIPL1, HIF1AN, HIPK1, HIVEP1, HIVEP2, HK1, HKDC1, HLF, HMGCS1, HNRNPU, HOMEZ, HPS3, HPS6, HSD17B4, HSPBP1, HSPH1, HTT, HUWE1, HYKK, ICE2, ICOSLG, IDH3B, IDS, IFRD2, IFT122, IFT88, IGFBP5, IGFBP6, IK, IKBIP, IL6R, ING1, ING2, INPPL1, INTS1, INTS10, INTS15, INTS3, INTS4, INTS5, IP6K1, IP6K2, IPO4, IPO7, IQGAP1, IQGAP2, IRAK2, IRF2BP1, IRF5, IRF7, ITGB5, ITGB7, ITPR2, ITSN1, ITSN2, JADE2, JAK3, JARID2, JCAD, JMJD1C, KANSL1, KAT2B, KAT6A, KAT6B, KBTBD2, KCNJ5, KCTD17, KCTD6, KDM3A, KDM4A, KDM4B, KDM5C, KDM6B, KEAP1, KHDRBS3, KIAA0930, KIAA1217, KIAA1671, KIAA2013, KIF13B, KIF22, KIF2A, KIF3B, KIF5B, KIF7, KIFC2, KLB, KLF10, KLF13, KLF4, KLHL18, KLHL20, KLHL24, KLHL5, KMT2C, KMT2E, KMT5A, KMT5B, KNDC1, KPNB1, KRI1, L3MBTL2, LACTB, LAMA5, LAMB1, LAMB2, LARGE1, LARP4, LARP4B, LCMT2, LCP2, LENG1, LGR5, LIG3, LIMD1, LIMK2, LIN7B, LIPG, LMF2, LMNB1, LMO7, LMTK2, LOXL2, LOXL3, LPCAT1, LRATD2, LRFN3, LRIG1, LRP1, LRP10, LRP5, LRPPRC, LRRC1, LRRC37B, LRRC8C, LRRC8E, LRWD1, LSM14A, LTB4R, LTV1, LUC7L, LUC7L3, LUM, LURAP1L, LYPLA1, MAB21L4, MACF1, MACO1, MADD, MAF, MAFB, MAGED1, MAGI3, MAGIX, MAML1, MAN2B2, MANEA, MAP1B, MAP1S, MAP2, MAP2K1, MAP3K10, MAP3K2, MAP3K3, MAP3K5, MAP4, MAP4K3, MAP4K4, MAP7D1, MAP7D3, MAPK7, MARCKSL1, MARF1, MARK3, MARK4, MARS2, MASP2, MBD4, MBD5, MCEE, MCM3, MCM7, MCRS1, MDC1, MDN1, ME2, MED12, MED13, MED15, MED28, MED9, MERTK, METAP2, METTL17, METTL6, MEX3C, MFAP1, MFAP4, MFN2, MGAT2, MGLL, MICAL1, MID2, MKI67, MKLN1, MLEC, MLH3, MLYCD, MMP9, MOB1A, MORN1, MROH1, MRPL28, MRPL34, MRPL46, MRPL55, MRPS28, MRPS30, MRPS31, MRPS34, MRPS7, MSH6, MSL2, MTCL1, MTFR2, MTG2, MTHFD1L, MTMR4, MUS81, MVD, MVP, MX1, MYBL2, MYCBP2, MYO19, MYO1B, MYO1C, MYO1D, MYO1F, MYO6, MYRF, NAAA, NACC2, NAGLU, NAGS, NAT10, NCAPD2, NCAPD3, NCAPH2, NCDN, NCF1, NCKAP1, NCKIPSD, NCOA1, NCOA2, NCOA5, NCOR1, NDE1, NDST1, NECTIN2, NEK4, NEK7, NEMP1, NFIX, NFX1, NGLY1, NHSL1, NHSL2, NID1, NINL, NKAP, NKTR, NLN, NMI, NMNAT1, NNT, NODAL, NOL11, NOL4L, NOLC1, NOP2, NOS1AP, NOS2, NOTCH1, NOTCH2, NOTCH3, NOTCH4, NPAS2, NPAT, NPC1L1, NPFF, NR0B2, NR1H4, NRDC, NRP2, NRROS, NSD3, NSDHL, NSUN5, NT5E, NTHL1, NUDCD1, NUDT22, NUP155, NUP188, NUP210, NUP214, NVL, OAS3, OGFRL1, OLFML2A, OLFML2B, OPLAH, OR2A7, OSBP, OSBPL2, OSBPL8, P2RY2, P4HA1, PACS1, PAIP2, PAK1, PAK4, PALM2AKAP2, PALM3, PAPSS2, PAQR9, PARD6A, PARP12, PARP3, PARP9, PARPBP, PARVG, PATJ, PATL1, PAX6, PCDH1, PCDHB14, PCED1A, PCGF6, PCNT, PCNX4, PCSK9, PCYOX1, PDCD11, PDCL3, PDE1A, PDE4DIP, PDGFRB, PDIA4, PDZD8, PER2, PEX1, PEX6, PFDN2, PFKFB3, PGAP6, PGM2, PHF12, PHF20, PHF21A, PHF3, PHF5A, PHKB, PHKG2, PHRF1, PHYH, PHYHD1, PI4K2B, PIAS3, PIAS4, PIDD1, PIEZO1, PIK3C2B, PIM1, PITPNM1, PITX1, PJA2, PKD1, PKD2, PKLR, PKN1, PKN3, PKP4, PLA2G4C, PLCD3, PLD1, PLEC, PLEKHF2, PLEKHG3, PLEKHH3, PLK3, PLS3, PLXNB2, PLXNB3, PLXND1, PNN, PNPLA2, PNPLA6, PNPLA7, POFUT4, POGZ, POLG, POLH, POLK, POLR1B, POLR2B, POLR2C, POLRMT, POMGNT1, POMGNT2, PPP1R12A, PPP1R13B, PPP1R15A, PPP1R18, PPP1R26, PPP1R37, PPP1R3C, PPP2R2A, PPP2R5B, PPP3CB, PPP4R3A, PPP6R2, PRDM16, PRDM4, PRELP, PRKD2, PRKDC, PRMT2, PRMT3, PRMT6, PRMT7, PROCR, PRODH2, PRORP, PROX1, PRPF19, PRPF3, PRPF8, PRPS2, PRRC2C, PSEN2, PSIP1, PSKH1, PSMB6, PSMC3, PSMD10, PSMD11, PSMD2, PSMD3, PSMG1, PSMG4, PTK2, PTPA, PTPN23, PTPRJ, PTPRK, PUM1, PWWP2B, PXDN, PYGB, PYGL, PYM1, QDPR, QRSL1, QSER1, RAB20, RAB29, RAB3IL1, RABEP1, RABL6, RAI1, RALGAPA2, RALY, RAMP3, RANBP2, RANBP3L, RANBP9, RARA, RASEF, RBBP6, RBIS, RBM15, RBM15B, RBM25, RBM27, RBM33, RBM47, RBM48, RCBTB1, RECQL, RELN, REPIN1, RERE, RETREG2, RFWD3, RGL3, RGS1, RHBDF2, RHOT1, RHOT2, RILPL1, RIPK2, RIPK4, RIT1, RLF, RNASE6, RNF113A, RNF168, RNF19B, RNF208, RNF213, RNF216, RNF31, RNF38, RNF44, RNF6, RNPEP, ROCK1, RORC, RPA2, RPAP3, RPF2, RPGRIP1L, RPL3, RPP38, RPS20, RPUSD2, RRAGC, RRAGD, RREB1, RRP9, RSPRY1, RTF1, RUNX1, RUSC1, RWDD2B, S100A7, SAC3D1, SACK1H, SAFB2, SALL1, SAMD4B, SAP30BP, SARDH, SAYSD1, SBF1, SCAF11, SCAP, SCFD2, SCRN3, SDF2L1, SDSL, SEC16A, SEC23A, SEC24C, SEL1L, SEL1L3, SELENON, SEMA3F, SEMA4C, SEMA6A, SENP6, SENP7, SEPTIN11, SEPTIN6, SERINC1, SERPINB8, SERTAD1, SESN1, SETBP1, SETD1B, SETD5, SETDB1, SF3A1, SFSWAP, SFXN1, SFXN4, SGCE, SGPL1, SGSH, SGSM2, SH2B1, SH2B3, SH3BP4, SH3D19, SH3GL1, SH3PXD2A, SH3RF3, SHANK3, SHH, SHISA5, SHMT1, SHROOM3, SIN3B, SIPA1L1, SIPA1L2, SIRT3, SIX4, SIX5, SKAP2, SKIC2, SLAMF8, SLC12A8, SLC13A3, SLC16A3, SLC20A2, SLC22A11, SLC25A11, SLC25A23, SLC25A28, SLC25A33, SLC25A38, SLC26A6, SLC27A1, SLC27A4, SLC27A5, SLC2A10, SLC2A5, SLC30A6, SLC30A9, SLC31A2, SLC33A1, SLC35B1, SLC35E1, SLC38A10, SLC38A5, SLC39A14, SLC41A2, SLC46A3, SLC47A1, SLC4A1AP, SLC4A2, SLC5A10, SLC60A2, SLC6A1, SLC6A12, SLIT3, SLX4, SMAD1, SMARCA2, SMARCAL1, SMARCC1, SMARCC2, SMC1A, SMC2, SMC6, SMG1, SMIM15, SMO, SMOC1, SMPD1, SMPDL3A, SNAP29, SNRNP200, SNRNP35, SNRNP70, SNRPA, SNUPN, SON, SORBS1, SORL1, SOS1, SOX5, SOX9, SP100, SP3, SPAG5, SPARCL1, SPATA2L, SPATA7, SPIDR, SPINT1, SPINT2, SPNS1, SPRYD4, SPTAN1, SPTBN1, SPTBN2, SRCAP, SRD5A1, SREBF1, SREBF2, SREK1, SRF, SRPK2, SRRM1, SRRM2, SSH1, SSR2, SSRP1, STAC, STAG1, STARD9, STAT2, STIM2, STK11, STK40, STN1, STRAP, STT3A, STX5, SUGP2, SULF1, SULF2, SUN1, SUN2, SUPT6H, SVIL, SWSAP1, SYDE1, SYF2, SYNE1, SYNE2, TAB2, TAB3, TACO1, TADA2A, TADA2B, TADA3, TAF1C, TAF2, TAF6L, TAF7, TANGO6, TAOK3, TAP1, TAP2, TAPBP, TAPT1, TARS2, TASOR2, TBC1D2, TBC1D22A, TBC1D25, TBC1D4, TBC1D8, TBX3, TCF19, TCIRG1, TDRD7, TEDC1, TENT5A, TES, TET2, TEX2, TFEB, TFIP11, TGFB1I1, TGS1, THBS2, THRAP3, THSD1, THUMPD3, TICAM1, TIMELESS, TIPARP, TLE1, TLN1, TLNRD1, TMEM106C, TMEM116, TMEM119, TMEM131, TMEM168, TMEM177, TMEM183A, TMEM245, TMOD1, TMOD3, TMPRSS6, TMUB1, TNC, TNFRSF1A, TNPO2, TNRC6C, TNS1, TNS2, TNXB, TOB1, TOGARAM1, TOMM22, TOMM34, TONSL, TOP1, TOP2B, TOX4, TP53, TP53BP1, TP53BP2, TPCN1, TPD52L1, TPGS1, TPPP2, TPRG1L, TPX2, TRAF3, TRAF4, TRAF6, TRAPPC14, TREM2, TRIM21, TRIM26, TRIM33, TRIM5, TRIM56, TRIO, TRIP12, TRIT1, TRMT1, TRMT10B, TRMT10C, TRMT11, TRRAP, TSC1, TSC22D2, TSEN54, TSFM, TSLIG3A, TSPYL1, TSPYL4, TSR3, TTC1, TTC17, TTC9C, TTLL12, TTLL5, TUBGCP6, TUSC2, TUT1, TXNDC15, U2AF1L4, U2AF2, UACA, UBA7, UBE2V2, UBE3C, UBE4B, UBL7, UBN1, UBQLN2, UBR4, UBTD2, ULK1, UPB1, USP19, USP2, USP21, USP25, USP34, USP35, USP5, USP9X, UTP11, UTP20, UTP3, VAC14, VAT1, VCAN, VCP, VIRMA, VLDLR, VMA22, VNN1, VPS13B, VPS13D, VPS26B, VPS35, VPS37C, VPS4A, VPS50, VSIG4, VWA5A, WAPL, WDR18, WDR25, WDR26, WDR33, WDR73, WNK1, WNT5A, WNT6, XAB2, XPO1, XPO6, XYLT2, YBEY, YTHDF1, ZBED4, ZBTB1, ZBTB17, ZBTB2, ZBTB21, ZBTB38, ZBTB4, ZC3H13, ZC3H15, ZC3H18, ZC3H3, ZC3H7B, ZCCHC14, ZDHHC16, ZDHHC24, ZDHHC5, ZFHX3, ZFHX4, ZFP41, ZFP64, ZFR, ZFYVE1, ZHX2, ZHX3, ZKSCAN5, ZMIZ1, ZMYM6, ZMYND8, ZNF121, ZNF133, ZNF143, ZNF160, ZNF202, ZNF205, ZNF217, ZNF219, ZNF227, ZNF230, ZNF235, ZNF254, ZNF263, ZNF274, ZNF281, ZNF282, ZNF283, ZNF292, ZNF296, ZNF317, ZNF319, ZNF337, ZNF33B, ZNF346, ZNF358, ZNF362, ZNF404, ZNF408, ZNF429, ZNF473, ZNF513, ZNF516, ZNF532, ZNF551, ZNF557, ZNF561, ZNF57, ZNF570, ZNF574, ZNF580, ZNF584, ZNF587, ZNF592, ZNF609, ZNF623, ZNF639, ZNF652, ZNF674, ZNF675, ZNF687, ZNF691, ZNF697, ZNF714, ZNF766, ZNF768, ZNF777, ZNF786, ZNF79, ZNF91, ZNHIT1, ZNHIT2, ZSCAN16, ZSCAN29, ZSCAN9, ZSWIM8, ZXDC
